Paper: PMC12469729
Source: Rummagene, which extracts columns of genes from supplementary tables. Genes are given as human symbols even where the study used another organism, and not in the table's order.

Column: ijms-26-08911.nxml-Table_2-Primer
Genes (12): BAX BCL2 CASP3 CASP7 CYBB GAPDH NCF1 NCF2 NFKB1 NOS2 PTGS2 TP53
